Paper: PMC11077585
Gene lists read by software from the paper's tables and supplementary files (Rummagene). Names were converted to human gene symbols, whatever the organism studied; row order is not kept.

Column: pr4c00151_si_003.xlsx-S5_5-Table_S5_5_-_Average_Coverage_results_for_Workflow_Three_Proteins_comparing_between_the_groups_DDA_and_DIA
Genes (33): MYH2, PRELP, THRB, MYH9, CNN1, MGP, LUM, MBP, HBB, FLNA, MYH11, OMD, SPP2, XPNPEP1, MYL9, ANXA2, BASP1, SPAG1, SCN2A, C6orf58, SERPINF1, CHAD, PGK1, KNG1, ORM1, FLNC, ACTB, APOA1, ANXA1, PGS1, SLC25A6, DCN, IGFBP5

Column: pr4c00151_si_003.xlsx-S5_6-Table_S5_6_-_Welch_T-Test_for_Workflow_Three_Coverage_Results_Proteins_present_here_are_those_that_did_not_have_identical_coverage_between_groups
Genes (8): SCN2A, CHAD, THRB, PGK1, KNG1, SLC25A6, MBP, ANXA2

Column: pr4c00151_si_004.xlsx-S6_5-Unnamed_1
Genes (22): COL6A3, VIM, COL1A1, AHSG, CNN1, HBB, F2, SPARC, DPYSL2, DES, FLNA, COL1A2, TAGLN, TPM1, COL6A1, HSPB1, VTN, MBP, DCN, PLP1, PRELP, MYH11
